Paper: PMC11233961
Source: Rummagene, which extracts columns of genes from supplementary tables. Genes are given as human symbols even where the study used another organism, and not in the table's order.

Column: mmc1.xlsx-Table_S1-Unnamed_1
Genes (842): A2M, ABCC2, ABCC6, ABCD3, ABCG8, ACAD9, ACADM, ACAT1, ACD, ACO2, ACOX2, ACP2, ACP5, ACTA2, ACTN1, ACVRL1, ADA, ADA2, ADAM9, ADAMTS2, ADAMTSL2, ADORA2A, AEBP1, AGA, AGGF1, AHCY, AHSP, AIP, AKR1D1, AKT1, ALDH1A2, ALDOB, ALG12, ALG2, ALG6, ALG8, ALPL, AMACR, AMN, ANG, ANGPTL6, ANK1, ANKRD26, ANO6, ANXA1, ANXA5, ANXA8L1, AP3B1, APC, APOA1, APOC1, APOC2, APOC3, APOE, APOH, APP, ARF1, ARF4, ARF6, ARFGEF2, ARG1, ARHGAP31, ARID5B, ARL6IP6, ARMC5, ARVCF, ASS1, ASXL1, ATF2, ATOH7, ATP6V0A2, ATP6V1A, ATP6V1E1, ATP7A, ATP7B, ATP8B1, ATRX, AURKA, B3GALT6, B4GALT1, BAAT, BAP1, BCOR, BCS1L, BDKRB1, BDKRB2, BEST1, BLOC1S3, BLOC1S5, BMP1, BMPR1A, BMS1, BRAF, BRCC3, C1QA, C1QB, C1QC, C1R, C1S, C2, C3, C3AR1, C4A, C4B, C4BPA, C4BPB, C5, C5AR1, C6, C7, C8A, C8B, C8G, C9, CACNA1D, CACNA1S, CADM1, CALR, CAPN2, CAPN5, CASP10, CASP9, CAT, CBL, CBS, CCDC39, CCDC40, CCM2, CCND1, CCR1, CD109, CD19, CD36, CD40LG, CD46, CD55, CD59, CD81, CD9, CDH23, CDK5RAP3, CDKN1A, CDKN1B, CDKN2B, CDKN2C, CEACAM1, CEBPA, CEBPB, CEBPG, CFB, CFD, CFH, CFHR1, CFHR3, CFI, CFLAR, CHST14, CISD2, CIT, CITED2, CLCN2, CLCN7, CLDN1, CLTC, CLU, COBL, COG2, COG4, COG6, COG8, COL1A1, COL1A2, COL3A1, COL4A1, COL4A2, COL4A3, COL4A4, COL4A5, COL4A6, COL5A1, COL5A2, COLGALT1, COMP, COMT, COPA, COX16, CPB2, CPN1, CPQ, CPS1, CPT1A, CPT2, CR1, CR2, CRIP2, CSNK2A2, CSRP1, CST3, CTC1, CTCF, CTLA4, CTNNB1, CTSB, CTSE, CTSH, CTSK, CTSO, CTSV, CUBN, CUL3, CYP11B1, CYP11B2, CYP1A1, CYP26C1, CYP7B1, CYSLTR2, DAXX, DCT, DDOST, DKC1, DLD, DLL4, DLST, DNAAF1, DNAJC21, DNM2, DNMT3A, DOCK6, DOCK8, DPAGT1, DPM1, DPM2, DPP4, DSE, DTNBP1, DUSP14, DUSP6, DZIP1L, E2F7, E2F8, EFEMP1, EFEMP2, EFL1, EIF2AK4, ELK1, ELMO2, ELN, ENG, ENPP1, ENTPD1, EOGT, EPAS1, EPB42, EPCAM, EPHB2, EPHB4, EPOR, ERAP1, ERCC6, ERCC8, ERMARD, ETHE1, ETV6, EZH2, F10, F11, F12, F13A1, F13B, F2, F2R, F2RL2, F2RL3, F3, F5, F7, F8, F9, FAH, FAN1, FANCA, FANCC, FANCD2, FANCE, FAS, FASLG, FBN1, FBXW7, FCGR2C, FERMT3, FGA, FGB, FGF1, FGG, FGL1, FH, FIP1L1, FKBP14, FLI1, FLNA, FN1, FOXE3, FPGS, FRZB, FURIN, FYB1, FYN, FZD4, G6PC1, GALT, GATA1, GATA2, GATA6, GBA1, GCDH, GDA, GDF2, GFER, GFI1B, GGCX, GIMAP5, GLI1, GLI3, GNA11, GNA12, GNA14, GNAQ, GNAS, GNB2, GNE, GNG12, GP1BA, GP1BB, GP5, GP6, GP9, GPR35, GREM1, GSN, HADH, HAMP, HAVCR2, HBA1, HBA2, HBB, HES1, HEY2, HGF, HIRA, HLA-B, HLA-DPA1, HLA-DPB1, HLA-DQA1, HLA-DQB1, HLA-DRB1, HLX, HMCN1, HMGCL, HMGCS2, HMOX1, HNF1A, HNF1B, HNF4A, HNRNPD, HOXA11, HPGD, HPN, HPS1, HPS3, HPS4, HPS5, HPS6, HRG, HSD17B10, HSD3B7, HTRA1, ICOS, IDH1, IDH2, IFNG, IFNGR1, IGF2R, IHH, IKBKG, IKZF1, IKZF5, IL10, IL10RA, IL11, IL12A, IL18BP, IL23R, IL6, IPO8, IRAK1, IRF2BP2, IRF4, ISCU, ITGA2, ITGA2B, ITGB3, ITGB4, ITIH1, IVD, JAK2, JAM2, JARID2, JMJD1C, JUN, KANSL1, KCNJ5, KIF1B, KIF23, KIT, KLF7, KLK8, KLKB1, KLRC4, KNG1, KRAS, KRIT1, KRT1, L3MBTL4, LAMP2, LARS1, LBR, LCP2, LEFTY2, LGMN, LIMS2, LIPA, LMAN1, LMBRD1, LMNA, LMX1B, LOX, LPIN1, LRP1, LRP5, LSR, LTA4H, LYST, LZTR1, MAFF, MAN2A1, MAP1B, MAP2K1, MAP2K2, MAPK1, MASP1, MASP2, MAT2A, MAX, MBL2, MCFD2, MCM10, MDH2, MDK, MED1, MED12, MEFV, MEN1, MEP1A, MESP1, MET, MFAP5, MGAT2, MICOS13, MKS1, MLH1, MLH3, MMACHC, MMP1, MMP10, MMP11, MMP14, MMP15, MMP2, MMP3, MMP7, MMP8, MMP9, MMRN1, MMUT, MPDU1, MPI, MPL, MPST, MRAS, MS4A1, MSH2, MSH6, MSRB2, MST1, MT-CO1, MT-CO3, MTAP, MTTP, MVK, MYC, MYD88, MYH11, MYH9, MYLK, MYORG, NABP1, NBAS, NBEAL2, NDE1, NDP, NEDD4L, NEU1, NF1, NF2, NFE2, NFIX, NFKB1, NFKB2, NFS1, NGLY1, NHP2, NIPBL, NKX2-8, NLRC4, NLRP3, NODAL, NOP10, NOTCH1, NOTCH2, NOTCH3, NPHP3, NPM1, NR1H4, NRAS, NTRK1, NUMA1, OCLN, OLR1, ONECUT1, ONECUT2, ORAI1, OSTM1, OTC, P2RY1, P2RY12, P4HA2, PABPC4, PARN, PCCA, PCCB, PCK1, PCK2, PCNA, PCSK9, PDCD10, PDE11A, PDE8B, PDGFB, PDGFRA, PDGFRB, PDX1, PECAM1, PEF1, PEPD, PET100, PEX1, PEX10, PEX11B, PEX12, PEX13, PEX14, PEX16, PEX19, PEX2, PEX26, PEX3, PEX5, PEX6, PF4, PGM1, PHF2, PIK3CA, PKD1, PKD2, PKHD1, PLAT, PLAU, PLAUR, PLEC, PLEK, PLG, PLOD1, PLOD3, PLSCR1, PLVAP, PML, PMM2, PMS1, PMS2, PNPT1, PRDM5, PREP, PRF1, PRKACA, PRKACG, PRKAR1A, PRKCD, PRKCSH, PRKG1, PRLR, PRMT5, PROC, PROS1, PROX1, PROZ, PRSS23, PRTN3, PTCD2, PTCH1, PTEN, PTH1R, PTN, PTPN11, PTPN22, PTPN3, PUF60, RAB27A, RABIF, RAC1, RAF1, RANBP2, RAPGEF3, RARA, RASA1, RASA2, RASGRP1, RASGRP2, RB1, RB1CC1, RBM8A, RBPJ, RELA, RET, RFT1, RGN, RHBDD3, RHBDF2, RIN2, RINT1, RIT1, RNF168, RPGRIP1L, RPS14, RPS20, RPS6KA1, RRAS, RRAS2, RREB1, RS1, RTEL1, RUNX1, RYR1, S100A1, S100A13, SAMD9, SBDS, SCARB2, SDHA, SDHAF2, SDHB, SDHC, SDHD, SEC24C, SEC63, SEMA4A, SEMA4D, SERAC1, SERPINA1, SERPINA10, SERPINA5, SERPINB2, SERPINC1, SERPIND1, SERPINE1, SERPINF2, SERPING1, SF3B1, SH2B2, SH2B3, SHOC2, SIK3, SIRT2, SLC20A2, SLC25A11, SLC25A13, SLC25A15, SLC2A10, SLC30A10, SLC35A1, SLC37A4, SLC39A13, SLC4A1, SLC51A, SLC7A5, SLC7A7, SLCO2A1, SLFN14, SMAD2, SMAD3, SMAD4, SMARCB1, SMARCE1, SMO, SMPD1, SNX10, SOD2, SOS1, SOS2, SOX17, SOX9, SP110, SP3, SPARC, SPP1, SPRED2, SPTA1, SPTB, SRC, SRD5A1, SRD5A3, SREBF1, SRP54, SRSF2, SRSF5, SSR4, STAT2, STAT3, STAT4, STAT5B, STIM1, STK11, STN1, STX11, STXBP1, STXBP2, SUFU, TAF10, TAOK1, TBL1XR1, TBX1, TBX3, TBXA2R, TCF4, TCIRG1, TEK, TERT, TET2, TF, TFAM, TFPI, TFPI2, TFR2, TGFA, TGFB2, TGFB3, TGFBR1, TGFBR2, TGFBR3, THBD, THBS1, THPO, THSD1, TIMP1, TIMP3, TINF2, TJP2, TLR4, TMEM127, TMPRSS6, TMTC3, TNF, TNFAIP3, TNFRSF13B, TNFRSF13C, TNFRSF1A, TNFSF11, TNFSF12, TNXB, TP53, TRAF7, TREX1, TRMU, TSC1, TSC2, TSPAN12, TTC7A, TYMS, UBAC2, UCP2, UFD1, UGT1A1, UGT1A10, UGT1A6, UGT1A7, UGT1A8, UGT1A9, UNC13D, UPB1, UPF2, UQCRFS1, UROD, UROS, USB1, USP11, USP18, USP8, VHL, VKORC1, VPS33A, VPS33B, VTN, VWF, WAS, WDR1, WFS1, WIPF1, WNT1, WNT3A, WNT4, WRAP53, XBP1, XIAP, XPR1, XYLT1, XYLT2, ZBTB16, ZEB2, ZIC3, ZMPSTE24, ZNF408, ZNF469, ZNFX1

Column: mmc1.xlsx-Table_S2-Supplementary_Table_S2_Univariate_Cox_regression_analysis_of_coagulation-related_genes
Genes (841): A2M, ABCC2, ABCC6, ABCD3, ABCG8, ACAD9, ACADM, ACAT1, ACD, ACO2, ACOX2, ACP2, ACP5, ACTA2, ACTN1, ACVRL1, ADA, ADA2, ADAM9, ADAMTS2, ADAMTSL2, ADORA2A, AEBP1, AGA, AGGF1, AHCY, AHSP, AIP, AKR1D1, AKT1, ALDH1A2, ALDOB, ALG12, ALG2, ALG6, ALG8, ALPL, AMACR, AMN, ANG, ANGPTL6, ANK1, ANKRD26, ANO6, ANXA1, ANXA5, ANXA8L1, AP3B1, APC, APOA1, APOC1, APOC2, APOC3, APOE, APOH, APP, ARF1, ARF4, ARF6, ARFGEF2, ARG1, ARHGAP31, ARID5B, ARL6IP6, ARMC5, ARVCF, ASS1, ASXL1, ATF2, ATOH7, ATP6V0A2, ATP6V1A, ATP6V1E1, ATP7A, ATP7B, ATP8B1, ATRX, AURKA, B3GALT6, B4GALT1, BAAT, BAP1, BCOR, BCS1L, BDKRB1, BDKRB2, BEST1, BLOC1S3, BLOC1S5, BMP1, BMPR1A, BMS1, BRAF, BRCC3, C1QA, C1QB, C1QC, C1R, C1S, C2, C3, C3AR1, C4A, C4B, C4BPA, C4BPB, C5, C5AR1, C6, C7, C8A, C8B, C8G, C9, CACNA1D, CACNA1S, CADM1, CALR, CAPN2, CAPN5, CASP10, CASP9, CAT, CBL, CBS, CCDC39, CCDC40, CCM2, CCND1, CCR1, CD109, CD19, CD36, CD40LG, CD46, CD55, CD59, CD81, CD9, CDH23, CDK5RAP3, CDKN1A, CDKN1B, CDKN2B, CDKN2C, CEACAM1, CEBPA, CEBPB, CEBPG, CFB, CFD, CFH, CFHR1, CFHR3, CFI, CFLAR, CHST14, CISD2, CIT, CITED2, CLCN2, CLCN7, CLDN1, CLTC, CLU, COBL, COG2, COG4, COG6, COG8, COL1A1, COL1A2, COL3A1, COL4A1, COL4A2, COL4A3, COL4A4, COL4A5, COL4A6, COL5A1, COL5A2, COLGALT1, COMP, COMT, COPA, COX16, CPB2, CPN1, CPQ, CPS1, CPT1A, CPT2, CR1, CR2, CRIP2, CSNK2A2, CSRP1, CST3, CTC1, CTCF, CTLA4, CTNNB1, CTSB, CTSE, CTSH, CTSK, CTSO, CTSV, CUBN, CUL3, CYP11B1, CYP11B2, CYP1A1, CYP26C1, CYP7B1, CYSLTR2, DAXX, DCT, DDOST, DKC1, DLD, DLL4, DLST, DNAAF1, DNAJC21, DNM2, DNMT3A, DOCK6, DOCK8, DPAGT1, DPM1, DPM2, DPP4, DSE, DTNBP1, DUSP14, DUSP6, DZIP1L, E2F7, E2F8, EFEMP1, EFEMP2, EFL1, EIF2AK4, ELK1, ELMO2, ELN, ENG, ENPP1, ENTPD1, EOGT, EPAS1, EPB42, EPCAM, EPHB2, EPHB4, EPOR, ERAP1, ERCC6, ERCC8, ERMARD, ETHE1, ETV6, EZH2, F10, F11, F12, F13A1, F13B, F2, F2R, F2RL2, F2RL3, F3, F5, F7, F8, F9, FAH, FAN1, FANCA, FANCC, FANCD2, FANCE, FAS, FASLG, FBN1, FBXW7, FCGR2C, FERMT3, FGA, FGB, FGF1, FGG, FGL1, FH, FIP1L1, FKBP14, FLI1, FLNA, FN1, FOXE3, FPGS, FRZB, FURIN, FYB1, FYN, FZD4, GALT, GATA1, GATA2, GATA6, GBA1, GCDH, GDA, GDF2, GFER, GFI1B, GGCX, GIMAP5, GLI1, GLI3, GNA11, GNA12, GNA14, GNAQ, GNAS, GNB2, GNE, GNG12, GP1BA, GP1BB, GP5, GP6, GP9, GPR35, GREM1, GSN, HADH, HAMP, HAVCR2, HBA1, HBA2, HBB, HES1, HEY2, HGF, HIRA, HLA-B, HLA-DPA1, HLA-DPB1, HLA-DQA1, HLA-DQB1, HLA-DRB1, HLX, HMCN1, HMGCL, HMGCS2, HMOX1, HNF1A, HNF1B, HNF4A, HNRNPD, HOXA11, HPGD, HPN, HPS1, HPS3, HPS4, HPS5, HPS6, HRG, HSD17B10, HSD3B7, HTRA1, ICOS, IDH1, IDH2, IFNG, IFNGR1, IGF2R, IHH, IKBKG, IKZF1, IKZF5, IL10, IL10RA, IL11, IL12A, IL18BP, IL23R, IL6, IPO8, IRAK1, IRF2BP2, IRF4, ISCU, ITGA2, ITGA2B, ITGB3, ITGB4, ITIH1, IVD, JAK2, JAM2, JARID2, JMJD1C, JUN, KANSL1, KCNJ5, KIF1B, KIF23, KIT, KLF7, KLK8, KLKB1, KLRC4, KNG1, KRAS, KRIT1, KRT1, L3MBTL4, LAMP2, LARS1, LBR, LCP2, LEFTY2, LGMN, LIMS2, LIPA, LMAN1, LMBRD1, LMNA, LMX1B, LOX, LPIN1, LRP1, LRP5, LSR, LTA4H, LYST, LZTR1, MAFF, MAN2A1, MAP1B, MAP2K1, MAP2K2, MAPK1, MASP1, MASP2, MAT2A, MAX, MBL2, MCFD2, MCM10, MDH2, MDK, MED1, MED12, MEFV, MEN1, MEP1A, MESP1, MET, MFAP5, MGAT2, MICOS13, MKS1, MLH1, MLH3, MMACHC, MMP1, MMP10, MMP11, MMP14, MMP15, MMP2, MMP3, MMP7, MMP8, MMP9, MMRN1, MMUT, MPDU1, MPI, MPL, MPST, MRAS, MS4A1, MSH2, MSH6, MSRB2, MST1, MT-CO1, MT-CO3, MTAP, MTTP, MVK, MYC, MYD88, MYH11, MYH9, MYLK, MYORG, NABP1, NBAS, NBEAL2, NDE1, NDP, NEDD4L, NEU1, NF1, NF2, NFE2, NFIX, NFKB1, NFKB2, NFS1, NGLY1, NHP2, NIPBL, NKX2-8, NLRC4, NLRP3, NODAL, NOP10, NOTCH1, NOTCH2, NOTCH3, NPHP3, NPM1, NR1H4, NRAS, NTRK1, NUMA1, OCLN, OLR1, ONECUT1, ONECUT2, ORAI1, OSTM1, OTC, P2RY1, P2RY12, P4HA2, PABPC4, PARN, PCCA, PCCB, PCK1, PCK2, PCNA, PCSK9, PDCD10, PDE11A, PDE8B, PDGFB, PDGFRA, PDGFRB, PDX1, PECAM1, PEF1, PEPD, PET100, PEX1, PEX10, PEX11B, PEX12, PEX13, PEX14, PEX16, PEX19, PEX2, PEX26, PEX3, PEX5, PEX6, PF4, PGM1, PHF2, PIK3CA, PKD1, PKD2, PKHD1, PLAT, PLAU, PLAUR, PLEC, PLEK, PLG, PLOD1, PLOD3, PLSCR1, PLVAP, PML, PMM2, PMS1, PMS2, PNPT1, PRDM5, PREP, PRF1, PRKACA, PRKACG, PRKAR1A, PRKCD, PRKCSH, PRKG1, PRLR, PRMT5, PROC, PROS1, PROX1, PROZ, PRSS23, PRTN3, PTCD2, PTCH1, PTEN, PTH1R, PTN, PTPN11, PTPN22, PTPN3, PUF60, RAB27A, RABIF, RAC1, RAF1, RANBP2, RAPGEF3, RARA, RASA1, RASA2, RASGRP1, RASGRP2, RB1, RB1CC1, RBM8A, RBPJ, RELA, RET, RFT1, RGN, RHBDD3, RHBDF2, RIN2, RINT1, RIT1, RNF168, RPGRIP1L, RPS14, RPS20, RPS6KA1, RRAS, RRAS2, RREB1, RS1, RTEL1, RUNX1, RYR1, S100A1, S100A13, SAMD9, SBDS, SCARB2, SDHA, SDHAF2, SDHB, SDHC, SDHD, SEC24C, SEC63, SEMA4A, SEMA4D, SERAC1, SERPINA1, SERPINA10, SERPINA5, SERPINB2, SERPINC1, SERPIND1, SERPINE1, SERPINF2, SERPING1, SF3B1, SH2B2, SH2B3, SHOC2, SIK3, SIRT2, SLC20A2, SLC25A11, SLC25A13, SLC25A15, SLC2A10, SLC30A10, SLC35A1, SLC37A4, SLC39A13, SLC4A1, SLC51A, SLC7A5, SLC7A7, SLCO2A1, SLFN14, SMAD2, SMAD3, SMAD4, SMARCB1, SMARCE1, SMO, SMPD1, SNX10, SOD2, SOS1, SOS2, SOX17, SOX9, SP110, SP3, SPARC, SPP1, SPRED2, SPTA1, SPTB, SRC, SRD5A1, SRD5A3, SREBF1, SRP54, SRSF2, SRSF5, SSR4, STAT2, STAT3, STAT4, STAT5B, STIM1, STK11, STN1, STX11, STXBP1, STXBP2, SUFU, TAF10, TAOK1, TBL1XR1, TBX1, TBX3, TBXA2R, TCF4, TCIRG1, TEK, TERT, TET2, TF, TFAM, TFPI, TFPI2, TFR2, TGFA, TGFB2, TGFB3, TGFBR1, TGFBR2, TGFBR3, THBD, THBS1, THPO, THSD1, TIMP1, TIMP3, TINF2, TJP2, TLR4, TMEM127, TMPRSS6, TMTC3, TNF, TNFAIP3, TNFRSF13B, TNFRSF13C, TNFRSF1A, TNFSF11, TNFSF12, TNXB, TP53, TRAF7, TREX1, TRMU, TSC1, TSC2, TSPAN12, TTC7A, TYMS, UBAC2, UCP2, UFD1, UGT1A1, UGT1A10, UGT1A6, UGT1A7, UGT1A8, UGT1A9, UNC13D, UPB1, UPF2, UQCRFS1, UROD, UROS, USB1, USP11, USP18, USP8, VHL, VKORC1, VPS33A, VPS33B, VTN, VWF, WAS, WDR1, WFS1, WIPF1, WNT1, WNT3A, WNT4, WRAP53, XBP1, XIAP, XPR1, XYLT1, XYLT2, ZBTB16, ZEB2, ZIC3, ZMPSTE24, ZNF408, ZNF469, ZNFX1
